Gene lists read by software from the paper's tables and supplementary files (Rummagene). Names were converted to human gene symbols, whatever the organism studied; row order is not kept.

Genes (5): ADARB2, ADARB1, APOBEC4, ADAR, APOBEC2
Column: 12864_2017_4330_MOESM5_ESM.docx-0-gene
Caption: ADAR or APOBEC enzymes was observed between controls and the virus-infected groups (Additional file **5**)  Expression profiles of ADAR and APOBEC enzymes in chicken infected with H5N1 and H5N2. Table S3. Expression profiles of ADAR and APOBEC enzymes in quail infected with H5N1 and H5N2. (DOCX 23 kb)

Paper: PMC5780764
